Gene lists read by software from the paper's tables and supplementary files (Rummagene). Names were converted to human gene symbols, whatever the organism studied; row order is not kept.

Genes (81): SPARC TF MAD2L1 RRAS FGF2 LDHA STC1 HMGN2 TGIF1 SH3BP1 PPIA SDC1 RPS17 CDH3 NT5E DUSP8 RPLP0 DUSP3 RHOBTB3 RPL30 E2F1 NECTIN1 SMARCA1 BAMBI BCL2L1 INPPL1 PHLDA1 ZNF91 TP53 MAP2K4 RAF1 VIM CLK1 RALB PPP2R5C CEACAM7 GSTA2 ASNS GPR68 CASP6 CLDN3 MYC SERPIND1 PPP1R1A HSP90B1 TMPRSS4 MMP2 GRB10 NFATC1 MELK IL6 EPCAM KRT17 CLDN9 MST1R TRIO TJP3 CDH1 EZH2 CTSC F3 KRT7 CTSE ACTG1 AMFR CCN2 TNFAIP3 CYB561 TNC USP12 CLDN4 EGFR PAK4 RPL37A PTGFR SLC19A1 ILKAP KLRB1 ATP7B HSF2 CLDN1
Column: oncotarget-08-108223.nxml--Gene_Name
Caption: analysis of mRNA expression profiles from clinical samples is possible using custom cDNA arrays [**1**]  Composition of the mixed TaqMan® ArrayACTG1AMFRASNSATP7BBAMBIBCL2L1CASP6CDC2CDH1CDH318S-rRNACEACAM7CLDN1CLDN3CLDN4CLDN9CLK1CTGFCTSCCTSECYB561DUSP3DUSP8E2F1EGFRELA3A,ELA3BEPCAMF3FGF2GPR68GRB10GSTA2HMGN2HSF2HSP90B1IL6ILKAPINPPL1KLRB1KRT17KRT7LDHAMAD2L1MAP2K4MMP2MUC3A,MUC3BMYCNFATC1PHLDA1PPP1R1APPP2R5CPTGFRPVRL1RAF1RHOBTB3SDC1SERPIND1SH3BP1SLC19A1SMARCA1SPARCSTC1TFTGIF1TJP3TNCTNFAIP3TP53USP12VIMZNF91TMPRSS4MST1RNT5ERALBTRIOEZH2MELKPAK4RRASRPLP0PPIARPL37ARPL30RPS17hsa-mir-1246hsa-mir-135bhsa-mir-196ahsa-mir-210hsa-miR-217hsa-miR-155hsa-miR-203hsa-miR-148ahsa-miR-375RNU44RNU48

Paper: PMC5746138
